Paper: PMC13082738
Gene lists read by software from the paper's tables and supplementary files (Rummagene). Names were converted to human gene symbols, whatever the organism studied; row order is not kept.

Column: v1.xml-Table_1-Gene_Name
Genes (9): CCL2, CCL21, CSF3, CXCL1, CXCL12, CXCL2, CXCL3, CXCL8, IL6
